Paper: PMC12162568
Gene lists read by software from the paper's tables and supplementary files (Rummagene). Names were converted to human gene symbols, whatever the organism studied; row order is not kept.

Column: fcimb-15-1542647.nxml-Table_2-Gene
Genes (18): ABTB3, ARHGAP24, BTG1, CALHM2, CSPG4, FAM13A, FBXL3, GRB7, IER3, KDM3A, KLHL24, NDRG1, NUMBL, PPP1R15A, PROCA1, SPP1, ST8SIA5, TRMT5
